Paper: PMC7599656
Source: Rummagene, which extracts columns of genes from supplementary tables. Genes are given as human symbols even where the study used another organism, and not in the table's order.

Column: cancers-12-02925.nxml--Binding_Protein
Caption: nasopharyngeal carcinoma [108]. The above-mentioned lncRNAs that are related to metastasis are summarized in **Table 4**  Protein-binding lncRNAs involved in cancer metastasisNF-κBSTAT3Siah1, Fbxo45WNK2PTBP2YTHDF3KLF2, p21, B-cateninUCHL5MMP3, MMP10LAMC2Esophageal carcinomaTRAF5EGFRS100A11EGFR, VEGFAHIF-1a
Genes (11): BPTF, COPS7A, EGFR, IGF2BP3, NFRKB, PDCD4, PKM, SFPQ, STAT3, YAP1, ZMYND8

Column: cancers-12-02925.nxml--Regulatory_Protein
Genes (9): EGFR, LAMC2, PTBP2, S100A11, STAT3, TRAF5, UCHL5, WNK2, YTHDF3
